Paper: PMC8122153
Source: Rummagene, which extracts columns of genes from supplementary tables. Genes are given as human symbols even where the study used another organism, and not in the table's order.

Column: main.nxml--Gene_symbol
Caption: Leber Congenital Amaurosis (LCA)^GUCY2DCone-rod dystrophy 6RPE65Retinitis pigmentosa 20Retinitis pigmentosa 87 with choroidal involvementSPATA7AIPL1LCA5RPGRIP1CRXCRB1Retinitis pigmentosa-12NMNAT1CEP290Joubert syndrome 5Senior-Loken syndrome 6IMPDH1Retinitis pigmentosa 10RD3RDH12LRATTULP1KCNJ13GDF6PRPH2Macular dystrophy, patterned, 1USP45TUBB4BIQCB1Senior-Loken syndrome 5
Genes (21): AIPL1 CEP290 CRB1 CRX GDF6 GUCY2D IMPDH1 IQCB1 KCNJ13 LCA5 LRAT NMNAT1 PRPH2 RD3 RDH12 RPE65 RPGRIP1 SPATA7 TUBB4B TULP1 USP45
